Paper: PMC8085533
Source: Rummagene, which extracts columns of genes from supplementary tables. Genes are given as human symbols even where the study used another organism, and not in the table's order.

Column: Table_7.XLSX-Sheet1-Unnamed_1
Caption: resulting in 15 lncRNAs and 92 mRNAs included in the network (Figure 4B and **Supplementary Table 7**)  Click here for additional data file
Genes (91): AFG2B, ALDH1A1, ANP32A, AP3M2, APPL2, ARHGAP12, ARMC10, ARMCX5, BAZ2B, BBS10, BBS2, BMI1, BMP4, BNIP3L, CCNG2, CDKN1B, CDO1, CNRIP1, CREBL2, CRY2, CRYM, CYBRD1, DENND6A, DGKG, DHRS3, DROSHA, DYNC2LI1, EFR3A, FMO4, FN3KRP, GARNL3, GLRB, GLT8D2, GPALPP1, GPRASP2, GUF1, IFT80, IGFBP6, KAT7, KCTD18, KDM3B, KIAA1191, KLHL13, LAMP2, LDLRAD4, LMOD2, MICU3, MOAP1, MTURN, MYO5C, NAP1L3, NDFIP1, NOL8, NTN4, OLFML2A, PAAF1, PAMR1, PGAP4, PLCE1, RAB33B, RCBTB2, RCSD1, SAMD9, SAP130, SELP, SEMA5A, SERPINI1, SLC25A38, SLC66A3, SMARCA5, SMNDC1, STXBP1, SUDS3, TCEAL7, TCTN1, TMEM237, TPRG1L, TRMT1L, TRPC1, UBE2Q2, UBR1, USP9Y, UTP14C, WASF3, WDR48, WDSUB1, WIPF3, ZBED8, ZFYVE21, ZMAT1, ZSCAN26

Column: Table_4.XLSX-Sheet1-Unnamed_0
Caption: et al., 2004, previously identified as causative DCM genes were also assigned to M1 (**Supplementary Table 4**)  Click here for additional data file
Genes (393): AATF, ABAT, ABCA8, ACAD8, ACTR6, ADA2, ADAMTS9, ADM, AFG2B, AKIP1, ALDH1A1, ALDH1L1, ALDH4A1, ALDH5A1, ALDH6A1, AMIGO1, AMIGO2, ANAPC4, ANGEL2, ANK2, ANKMY2, ANP32A, AP3M1, AP3M2, APLN, APOBEC3G, APOD, APPL2, ARHGAP12, ARHGEF6, ARHGEF9, ARL5A, ARL8B, ARMC10, ARMCX2, ARMCX5, ARRDC3, ATAD2, ATG4C, ATOSA, ATP10D, ATP6V0D1, ATP6V1B2, ATP6V1H, ATPSCKMT, AZIN1, B3GALNT1, BAZ2B, BBS10, BBS2, BCAR3, BEX1, BMI1, BMP4, BNIP2, BNIP3L, BORCS7, BTN3A2, BTN3A3, C21orf91, C2CD5, C2orf76, C5orf46, CARD16, CAT, CBLL1, CCDC28A, CCL2, CCND3, CCNG2, CCP110, CCPG1, CDKN1B, CDO1, CERK, CHCHD5, CHI3L2, CNOT11, CNRIP1, COLEC12, COX10, CPA3, CPE, CPED1, CREBL2, CRY2, CRYL1, CRYM, CUL2, CWC27, CYB5R1, CYBRD1, DCTD, DDX41, DDX60, DENND6A, DGKG, DHRS11, DHRS3, DHTKD1, DMXL1, DROSHA, DYNC1LI1, DYNC2LI1, DYNLL1, DZIP3, ECHDC3, EDRF1, EFCAB7, EFR3A, EHHADH, EID2, EIF2S3, ELF2, ENAM, ENPP5, EOGT, EPDR1, EPHX2, EPS15, ERAP1, ERMP1, FAM217B, FAM50B, FBXO40, FCGBP, FGF1, FGFBP2, FKTN, FMO4, FN3KRP, FRMD3, FRMD5, FSD2, FUOM, GABRA4, GABRB1, GADD45A, GARNL3, GCLC, GEMIN5, GHR, GLOD4, GLRB, GLT8D2, GNPDA1, GPALPP1, GPAT3, GPR27, GPRASP1, GPRASP2, GSPT2, GSTA4, GSTM3, GUF1, H2AC6, HEATR5A, HEBP1, HERC5, HERC6, HJV, HSD11B1, HSD17B11, IFIT1, IFIT5, IFT80, IGFBP6, INTS2, IQGAP2, IRF6, ITIH5, IVNS1ABP, JRKL, KAT7, KCTD18, KDM3B, KDM5D, KIAA0232, KIAA1191, KIFAP3, KIZ, KLHDC9, KLHL13, KLHL21, LAMP2, LARS2, LCMT1, LDHA, LDLRAD4, LEO1, LIMCH1, LMAN2L, LMOD2, LRRC17, LTA4H, LXN, MAF, MAMDC2, MAOA, MBNL3, MED17, MEOX2, MFAP5, MGARP, MICU3, MIMS2, MLPH, MLYCD, MOAP1, MSRB1, MTARC1, MTFR1L, MTURN, MYG1, MYH6, MYO5C, MYOM2, NACC1, NADK2, NAP1L2, NAP1L3, NAP1L5, NDFIP1, NDN, NECAP1, NEK7, NFE2L1, NFE2L2, NFIL3, NMRK1, NMT2, NOL8, NSMCE1, NTN4, NUDT19, ODC1, OLFML2A, OMD, P4HA1, PAAF1, PAIP2B, PAMR1, PANK1, PARM1, PARP2, PARP8, PDE1A, PGAP4, PHF10, PHKB, PIP4P2, PJA1, PLA2G5, PLCB4, PLCE1, POLI, POLR2G, PPIF, PPM1B, PPP1R3C, PPP3CB, PPWD1, PRKAR2B, PROS1, PRPSAP2, PRTFDC1, PTPN3, PXDNL, R3HDM1, RAB2B, RAB33B, RAI2, RAP1GAP2, RASAL3, RBM20, RCBTB1, RCBTB2, RCSD1, RECK, REPS1, RHOBTB1, RIN1, RNF144A, RNF20, RPA1, RRAS, RTP4, RUVBL1, SAMD9, SAP130, SCN3A, SCN4B, SCN7A, SELE, SELP, SEMA5A, SERPINB1, SERPINI1, SESN1, SETD1A, SGCE, SH3BGRL, SH3BGRL2, SKA2, SLC25A20, SLC25A38, SLC35A1, SLC40A1, SLC46A3, SLC66A3, SLC67A1, SLCO5A1, SLN, SLTM, SLU7, SMARCA2, SMARCA5, SMARCE1, SMNDC1, SMS, SOCS3, SPHKAP, SPRY2, STEAP2, STK38L, STXBP1, SUDS3, SUPT7L, SWI5, TBCK, TCEAL7, TCTN1, TDP2, TEAD4, TENM2, TERF2IP, THAP10, THAP12, TIGD1, TMEM100, TMEM135, TMEM167B, TMEM237, TMEM71, TOGARAM1, TPD52L2, TPRG1L, TRAPPC11, TRIM22, TRIM52, TRMT1L, TRPC1, TSPAN13, TXLNB, UBE2E2, UBE2G1, UBE2L3, UBE2Q2, UBQLN2, UBR1, UHRF2, USP9Y, UTP14C, VEGFD, VMA22, VSNL1, WASF3, WASHC5, WDR48, WDSUB1, WFS1, WIPF3, WLS, XK, XPA, YPEL1, ZBED8, ZBTB41, ZC3H6, ZCCHC9, ZFP3, ZFYVE21, ZMAT1, ZMAT2, ZMYND12, ZNF404, ZNF432, ZNF585A, ZNF658, ZNF706, ZNF83, ZNF84, ZSCAN26

Column: Table_4.XLSX-Sheet1-Unnamed_1
Caption: et al., 2004, previously identified as causative DCM genes were also assigned to M1 (**Supplementary Table 4**)  Click here for additional data file
Genes (393): AATF, ABAT, ABCA8, ACAD8, ACTR6, ADA2, ADAMTS9, ADM, AFG2B, AKIP1, ALDH1A1, ALDH1L1, ALDH4A1, ALDH5A1, ALDH6A1, AMIGO1, AMIGO2, ANAPC4, ANGEL2, ANK2, ANKMY2, ANP32A, AP3M1, AP3M2, APLN, APOBEC3G, APOD, APPL2, ARHGAP12, ARHGEF6, ARHGEF9, ARL5A, ARL8B, ARMC10, ARMCX2, ARMCX5, ARRDC3, ASB3, ATAD2, ATG4C, ATOSA, ATP10D, ATP6V0D1, ATP6V1B2, ATP6V1H, ATPSCKMT, AZIN1, B3GALNT1, BAZ2B, BBS10, BBS2, BCAR3, BEX1, BMI1, BMP4, BNIP2, BNIP3L, BORCS7, BTN3A2, BTN3A3, C21orf91, C2CD5, C2orf76, C5orf46, CARD16, CAT, CBLL1, CCDC28A, CCL2, CCND3, CCNG2, CCP110, CCPG1, CDKN1B, CDO1, CERK, CHCHD5, CHI3L2, CNOT11, CNRIP1, COLEC12, COX10, CPA3, CPE, CPED1, CREBL2, CRY2, CRYL1, CRYM, CUL2, CWC27, CYB5R1, CYBRD1, DCTD, DDX41, DDX60, DENND6A, DGKG, DHRS11, DHRS3, DHTKD1, DMXL1, DROSHA, DYNC1LI1, DYNC2LI1, DYNLL1, DZIP3, ECHDC3, EDRF1, EFCAB7, EFR3A, EHHADH, EID2, EIF2S3, ELF2, ENAM, ENPP5, EOGT, EPDR1, EPHX2, EPS15, ERAP1, ERMP1, FAM217B, FAM50B, FBXO40, FCGBP, FGF1, FGFBP2, FKTN, FMO4, FN3KRP, FRMD3, FRMD5, FSD2, FUOM, GABRA4, GABRB1, GADD45A, GARNL3, GCLC, GEMIN5, GHR, GLOD4, GLRB, GLT8D2, GNPDA1, GPALPP1, GPAT3, GPR27, GPRASP1, GPRASP2, GSPT2, GSTA4, GSTM3, GUF1, H2AC6, HEATR5A, HEBP1, HERC5, HERC6, HJV, HSD11B1, HSD17B11, IFIT1, IFIT5, IFT80, IGFBP6, INTS2, IQGAP2, IRF6, ITIH5, IVNS1ABP, JRKL, KAT7, KCTD18, KDM3B, KDM5D, KIAA0232, KIAA1191, KIFAP3, KIZ, KLHDC9, KLHL13, KLHL21, LAMP2, LARS2, LCMT1, LDHA, LDLRAD4, LEO1, LIMCH1, LMAN2L, LMOD2, LRRC17, LTA4H, LXN, MAF, MAMDC2, MAOA, MBNL3, MED17, MEOX2, MFAP5, MGARP, MICU3, MIMS2, MLPH, MLYCD, MOAP1, MSRB1, MTFR1L, MTURN, MYG1, MYH6, MYO5C, MYOM2, NACC1, NADK2, NAP1L2, NAP1L3, NAP1L5, NDFIP1, NDN, NECAP1, NEK7, NFE2L1, NFE2L2, NFIL3, NMRK1, NMT2, NOL8, NSMCE1, NTN4, NUDT19, ODC1, OLFML2A, OMD, P4HA1, PAAF1, PAIP2B, PAMR1, PANK1, PARM1, PARP2, PARP8, PDE1A, PGAP4, PHF10, PHKB, PIP4P2, PJA1, PLA2G5, PLCB4, PLCE1, POLI, POLR2G, PPIF, PPM1B, PPP1R3C, PPP3CB, PPWD1, PRKAR2B, PROS1, PRPSAP2, PRTFDC1, PTPN3, PXDNL, R3HDM1, RAB2B, RAB33B, RAI2, RAP1GAP2, RASAL3, RBM20, RCBTB1, RCBTB2, RCSD1, RECK, REPS1, RHOBTB1, RIN1, RNF144A, RNF20, RPA1, RRAS, RTP4, RUVBL1, SAMD9, SAP130, SCN3A, SCN4B, SCN7A, SELE, SELP, SEMA5A, SERPINB1, SERPINI1, SESN1, SETD1A, SGCE, SH3BGRL, SH3BGRL2, SKA2, SLC25A20, SLC25A38, SLC35A1, SLC40A1, SLC46A3, SLC66A3, SLC67A1, SLCO5A1, SLN, SLTM, SLU7, SMARCA2, SMARCA5, SMARCE1, SMNDC1, SMS, SOCS3, SPHKAP, SPRY2, STEAP2, STK38L, STXBP1, SUDS3, SUPT7L, SWI5, TBCK, TCEAL7, TCTN1, TDP2, TEAD4, TENM2, TERF2IP, THAP10, THAP12, TIGD1, TMEM100, TMEM135, TMEM167B, TMEM237, TMEM71, TOGARAM1, TPD52L2, TPRG1L, TRAPPC11, TRIM22, TRIM52, TRMT1L, TRPC1, TSPAN13, TXLNB, UBE2E2, UBE2G1, UBE2L3, UBE2Q2, UBQLN2, UBR1, UHRF2, USP9Y, UTP14C, VEGFD, VMA22, VSNL1, WASF3, WASHC5, WDR48, WDSUB1, WFS1, WIPF3, WLS, XK, XPA, YPEL1, ZBED8, ZBTB41, ZC3H6, ZCCHC9, ZFP3, ZFYVE21, ZMAT1, ZMAT2, ZMYND12, ZNF404, ZNF432, ZNF585A, ZNF658, ZNF706, ZNF83, ZNF84, ZSCAN26

Column: Table_9.XLSX-Sheet1-Unnamed_1
Caption: ceRNA network from M(1). All six lncRNAs in M(1) were included in the network (**Supplementary Table 9**)  Click here for additional data file
Genes (905): ABCA6, ABCA8, ABCA9, ABHD14B, ABI3BP, ACAD8, ACADSB, ACBD5, ACE, ACSL3, ACTR6, ACYP1, ADD3, ADH5, ADK, AGA, AGPS, AKAP9, ALDH1A1, ALDH9A1, ALG10B, AMZ2, ANAPC16, ANGEL2, ANKMY2, ANKRA2, ANKRD29, ANKRD6, ANO1, ANP32A, ANP32E, ANTXR1, ANXA4, AP3M2, APBB2, APPL1, AQP1, ARFIP1, ARHGAP12, ARHGEF6, ARID4A, ARL1, ARL15, ARL6, ARLN, ARMCX3, ARMCX5, ARRDC3, ART4, ARV1, ASB3, ASF1A, ASPA, ASPN, ATAD2, ATG4C, ATP10D, ATP2B1, ATP2C1, ATP5IF1, ATP5ME, ATP5MG, ATP7B, ATP8B1, ATP8B4, ATPSCKMT, AUH, B3GNT2, BACH2, BAZ2B, BBIP1, BBS10, BBS4, BCLAF3, BET1, BEX4, BICC1, BLNK, BMP4, BMP5, BNIP3L, BOLA3, BRI3BP, BTAF1, BTN3A1, BTN3A2, BTN3A3, C11orf21, C17orf75, C1D, C1QTNF2, C1QTNF7, C1S, C1orf54, C2CD5, C2orf68, C2orf76, C3orf38, C3orf70, C4orf46, CA4, CACNA2D1, CAMLG, CAPN7, CAPZA2, CARF, CASP1, CAVIN2, CBLL1, CBX3, CCDC121, CCDC141, CCDC186, CCDC28A, CCDC3, CCDC43, CCDC80, CCDC91, CCNG2, CCPG1, CD47, CD58, CD74, CD93, CDC23, CDK8, CDKN1B, CDKN2AIP, CENPC, CENPQ, CEP120, CEP20, CEP44, CEP57, CETN2, CETN3, CFAP20, CFAP263, CFH, CHCHD5, CHIC2, CHMP5, CHN1, CHP1, CHRDL1, CILK1, CIRSR, CISD1, CLCN3, CLDN11, CLK1, CLK4, CLSTN2, CMC1, CMTR2, CNRIP1, CNTN4, COA3, COA5, COG5, COL12A1, COL14A1, COL21A1, COL4A5, COL8A1, COLEC12, COMMD10, COMMD2, COQ5, COX11, CPA3, CPE, CPED1, CPOX, CPQ, CPSF2, CPSF6, CPXM2, CRBN, CREBL2, CRIPT, CRISPLD1, CRNKL1, CRTAP, CRYM, CRYZL1, CSAD, CSF1R, CSTF3, CTF1, CTNND1, CTSO, CUL4B, CYB5D2, CYBRD1, CYP2U1, CYYR1, DAB2, DARS1, DBR1, DBT, DCAF17, DCK, DCPH1, DDHD2, DENND6A, DHFR2, DHTKD1, DHX40, DIPK1C, DMAC1, DMXL1, DNAJC13, DNAJC15, DPT, DPY19L4, DPY30, DRAM2, DYNC1LI1, EAPP, EBAG9, EBF2, EBF3, ECM2, ECRG4, EDIL3, EDRF1, EEA1, EEF1AKMT2, EFCAB7, EFHD1, EGR2, EHHADH, EID1, EID2B, EIF4A2, EIF4E3, ELP4, EMC2, EMCN, ENOX1, ENPP2, ENTPD1, EPC1, EPM2AIP1, ERLIN2, ERMP1, ERRFI1, ESF1, EXTL2, EYA1, F2R, F2RL2, F3, FAIM, FAM114A2, FAM162B, FAM174A, FAM76B, FASTKD3, FBLN1, FBLN2, FBLN5, FBXL22, FBXL4, FBXL5, FBXO6, FBXO8, FBXO9, FCER1A, FCGRT, FECH, FEZ1, FGF1, FGL2, FIBIN, FIGNL1, FKBP7, FMO3, FMOD, FMR1, FNDC1, FNTA, FPGT, FREM1, FRY, FRYL, FSAF1, FUBP3, FYN, FZD6, FZD7, G2E3, GAB1, GABPA, GABPB1, GADD45G, GALNT11, GAS2, GASK1B, GBP4, GET1, GGPS1, GHR, GIMAP2, GIMAP4, GIN1, GJA1, GLCE, GLOD4, GLRB, GLT8D1, GLT8D2, GMCL1, GNAI1, GNAI3, GNPDA1, GPALPP1, GPAM, GPC5, GPCPD1, GPR176, GPR27, GPR34, GPRASP2, GSAP, GSTA4, GTF2H3, GUF1, H3-3B, HACD4, HACE1, HAPLN1, HEATR5A, HEG1, HERPUD2, HEY1, HIKESHI, HLA-DPB1, HLTF, HMCN1, HMGB2, HMGN1, HNMT, HPGDS, HSD17B11, HSPA2, HTATSF1, HTRA1, IAH1, IBTK, ICE2, IFT25, IFT74, IFT80, IGFBP5, IGSF5, IL33, IMMP1L, IMPA1, IMPACT, INMT, INTU, IP6K2, IQGAP2, IRAK1BP1, IRF2, ISLR, ISOC1, ITFG1, ITGAE, ITIH5, ITM2A, ITM2B, IVNS1ABP, JAM2, JAZF1, JRKL, KBTBD6, KBTBD7, KCNA5, KCNAB1, KCTD18, KCTD3, KDSR, KGD4, KIDINS220, KIF21A, KIF27, KIT, KLHL13, KPNA5, LAMB1, LAMP2, LAMTOR3, LAMTOR5, LANCL1, LDB2, LEPR, LEPROTL1, LETMD1, LHFPL6, LIMA1, LIN7C, LIPT1, LMOD2, LPAR6, LRCH2, LRIG3, LRRC1, LRRC17, LRRC40, LRRN4CL, LSM5, LSMEM2, LTA4H, LTBP2, LUM, LYPLAL1, LYRM1, MAF, MAML2, MAN1A1, MAN1C1, MAN2B2, MAP4K3, MATN2, MBIP, MCEE, MCM2, MCTS1, MDFIC, MED21, MED4, MEOX2, MEST, METTL18, METTL21A, METTL5, MFAP4, MFAP5, MGLL, MICU3, MIGA1, MINDY2, MINPP1, MIS18BP1, MKLN1, MLLT3, MME, MOAP1, MPHOSPH8, MPHOSPH9, MRPL1, MRPL19, MRPL30, MRPL50, MRPS14, MRPS30, MRPS33, MS4A4A, MSH2, MSH3, MSRB2, MSS51, MTERF2, MTRES1, MYO1B, N4BP2L2, NAAA, NAP1L5, NAPEPLD, NARS1, NCALD, NCAPG2, NDFIP1, NDUFAF4, NEDD1, NEGR1, NEMF, NET1, NHLRC3, NIFK, NIPSNAP3A, NLK, NLRC5, NME5, NMT2, NOL8, NOSTRIN, NOX4, NPHP3, NR3C1, NRP1, NSMCE1, NSRP1, NTM, NTN4, NUBPL, NUDT12, NUDT13, NUDT21, NUP62CL, OAZ2, ODC1, OGA, OGFRL1, OGN, OLFML1, OLFML3, OMA1, OMD, OR51E1, ORC3, ORC4, OTUD6B, OXA1L, OXR1, P2RY1, P2RY13, P2RY14, PABPC4L, PALMD, PAQR3, PBLD, PCDHB10, PCMTD2, PCNA, PCOLCE2, PCSK5, PDE5A, PDGFD, PENK, PEX1, PEX12, PEX3, PFDN4, PFN2, PHAX, PHF11, PHF3, PHIP, PHLDA1, PIGF, PIGK, PIGN, PIP4P2, PKD2, PLA2G4A, PLAAT4, PLAGL1, PLCL1, PLEKHA1, PLEKHH2, PLSCR4, PLXDC1, PLXDC2, PNISR, PNMA2, PNO1, PNRC2, POC1B, POGLUT3, POLI, POLR2K, POLR3B, POLR3GL, PON2, POP5, POSTN, POT1, PPCS, PPIC, PPIL3, PPIL4, PPP1R21, PPWD1, PREPL, PREX2, PRKACB, PRKAR2B, PRTFDC1, PSD3, PSIP1, PSMB9, PTDSS1, PTGFRN, PTGR2, PTN, PTPN13, PTPN20, PTPN3, PTPN4, PTPRB, QNG1, QPCT, QTRT2, RAB28, RAB30, RAB33B, RABGAP1L, RAD21, RAMP2, RASA1, RASL11B, RBM12, RBM12B, RBM14, RBM24, RBM43, RBP7, RBPJ, RCBTB1, RCBTB2, RCHY1, RCN2, RDH11, RECK, RELB, RERG, RERGL, REV3L, RFX7, RFXAP, RGL1, RHNO1, RHOBTB1, RLF, RMDN1, RMND1, RMND5A, RNASE1, RNASE6, RNASEL, RND3, RNF125, RNF14, RNF141, RNF144A, RNF170, RNF180, ROBO1, RPA3, RPAP3, RPF2, RSRP1, RSU1, RUNDC3B, RWDD4, SACM1L, SAXO6, SC5D, SCFD1, SCN2B, SCN4B, SCN7A, SCOC, SCP2, SCRN1, SCUBE2, SDHAF3, SDHD, SEC62, SELP, SENP7, SENP8, SEPSECS, SERPING1, SERPINI1, SESN1, SETBP1, SETD9, SF3B6, SFR1, SFRP4, SGCE, SH3BGRL, SIAH1, SKA2, SKAP2, SKIC3, SLBP, SLC12A2, SLC14A1, SLC16A4, SLC18B1, SLC24A3, SLC25A27, SLC27A6, SLC35A1, SLC35B3, SLC35E3, SLC35F5, SLC38A6, SLC39A6, SLC40A1, SLC66A3, SLC67A1, SLC6A1, SLC8A1, SMARCA2, SMC3, SMCHD1, SMIM14, SMIM15, SMIM19, SMIM30, SMOC2, SMYD2, SNAI2, SNAP47, SNAPC3, SNX16, SNX2, SOCS2, SORL1, SOWAHC, SPATA7, SPRED1, SRI, SSPN, ST8SIA2, ST8SIA4, STAG2, STEAP2, STK38L, STMP1, STON1, STX7, STXBP3, STYX, SUCLA2, SUCLG2, SULF1, SUPT7L, SUSD4, SWAP70, SYBU, SYNPO2L, TATDN3, TAX1BP3, TBC1D17, TBCA, TBCEL, TBCK, TCEAL7, TCEAL8, TCF12, TCF4, TCF7L2, TCFL5, TCIM, TECRL, TERF1, TET1, THAP1, THAP10, THAP12, THAP6, THAP9, THRB, THUMPD2, THYN1, TIA1, TIMP2, TJP1, TM7SF3, TMCC3, TMEM107, TMEM123, TMEM126A, TMEM135, TMEM140, TMEM14A, TMEM167B, TMEM17, TMEM170A, TMEM176B, TMEM185B, TMEM230, TMEM231, TMEM42, TMEM50B, TMEM98, TMOD3, TNFRSF11B, TNMD, TNNT1, TOGARAM1, TPD52, TPD52L1, TRAF5, TRAPPC6B, TRIL, TRIM22, TRIM23, TRIM52, TRIQK, TRMT11, TRMT1L, TRPC1, TRUB1, TSLIG2, TSPAN4, TSPAN6, TSPAN7, TSPAN8, TTC28, TTC3, TTC33, TTC8, TUSC3, TWSG1, TXNDC16, TYRP1, UACA, UBE2Q2, UBLCP1, UBR1, UBXN4, UFL1, UFSP2, UMAD1, UNC50, UQCC6, USP28, USP46, UTP14C, UTP23, UTP25, UTRN, VEZT, VMA22, VPS35, VPS36, VPS41, VPS45, VSNL1, WARS2, WASHC3, WDR47, WDSUB1, WSB1, YAE1, YAF2, YIPF5, ZBED11, ZBED8, ZBED8L, ZBTB10, ZBTB26, ZBTB41, ZBTB6, ZC2HC1A, ZCCHC9, ZCRB1, ZEB1, ZFAND1, ZFAND2A, ZFP62, ZFP90, ZFX, ZFYVE21, ZHX1, ZKSCAN7, ZMAT1, ZMYM4, ZNF112, ZNF121, ZNF14, ZNF208, ZNF217, ZNF25, ZNF253, ZNF256, ZNF260, ZNF267, ZNF277, ZNF280D, ZNF350, ZNF404, ZNF415, ZNF423, ZNF501, ZNF518A, ZNF521, ZNF536, ZNF561, ZNF571, ZNF573, ZNF585A, ZNF623, ZNF654, ZNF684, ZNF706, ZNF721, ZNF776, ZNF780A, ZNF780B, ZNF827, ZNF84, ZNF879, ZNF91, ZRANB2, ZSCAN26
